Paper: PMC11235163
Gene lists read by software from the paper's tables and supplementary files (Rummagene). Names were converted to human gene symbols, whatever the organism studied; row order is not kept.

Column: sciadv.adk5846_sm.pdf-1-Atom
Genes (6): CA4, CA2, MID1, CA5A, CA1, CA3
